Paper: PMC2779857
Gene lists read by software from the paper's tables and supplementary files (Rummagene). Names were converted to human gene symbols, whatever the organism studied; row order is not kept.

Column: v1.xml-Table_1-Symbol
Genes (13): AEN, CCT7, CHPF, CKAP4, FEM1B, HSP90B1, PTMS, RABL6, RARG, SPDEF, STMN3, TEX264, TPT1
